Paper: PMC8711027
Gene lists read by software from the paper's tables and supplementary files (Rummagene). Names were converted to human gene symbols, whatever the organism studied; row order is not kept.

Column: mmr-25-02-12570.nxml--Gene
Caption: 72°C for 5 min. The primer sequences used for the qPCR are listed in **Table I**  Primer sequences used for reverse transcription-quantitative PCRHMGA2VEGFACD31VEGFR1VEGFR2GAPDH
Genes (6): FLT1, GAPDH, HMGA2, KDR, PECAM1, VEGFA
